Paper: PMC9573992
Gene lists read by software from the paper's tables and supplementary files (Rummagene). Names were converted to human gene symbols, whatever the organism studied; row order is not kept.

Column: Table1.XLS-Sheet1-id
Caption: Click here for additional data file
Genes (224): CITED4, PTAFR, HJURP, KLHL17, FAM162A, ZNF93, RNF38, TMEM150B, MB21D2, CD163, CRIP1, TDRP, UNC13D, FCER1G, FOLR2, ENHO, SLC38A6, HPDL, ST3GAL4, PTDSS1, GIMAP2, RFX3, CCDC102B, DENND1C, AFMID, ABAT, ARHGAP9, ACTA2, SIGMAR1, P4HA1, TMEM65, TCN2, PKIG, LGALS9, RNF185, STT3A, SDCBP, PLEKHO2, IL10RA, WNT16, LILRB3, TNK2, TRABD2A, IRF5, IL2RA, BIN2, MLLT3, VAV1, GNA15, ARHGAP18, PLEK, COL11A2, PSIP1, IKZF1, TMEM9B, PIK3CG, TCEA3, DIRAS1, FTL, GCA, ARHGAP25, TBXAS1, CTSS, CSF3R, SELPLG, PARN, LYRM1, DOCK2, NTAN1, SAMD11, NPL, SAPCD2, MS4A4A, RENBP, CSF1R, PGAP6, SIGLEC1, PPARG, DHCR7, ARL11, DAZAP1, ADAP2, SAC3D1, VAMP8, CD53, SLC35F6, ATG7, HSBP1, FCGRT, ATP6V0D1, HAVCR2, CGREF1, CD320, APOL2, KCNJ5, NUBP1, HDGF, NRROS, SNX2, SIRPA, BTK, POLQ, FERMT3, METTL9, PUS1, SLC19A1, TPP1, RNASE6, PI4K2A, SSX1, ETV3, NUDT14, PSD3, PEX26, SETD9, COL13A1, DOK3, FUOM, BAG1, TMEM127, MPP1, UBAP2, MESP1, CLDN23, SKAP2, MIX23, RBM47, CD4, PDPN, MAP3K5, CPM, CFH, CD180, EFCAB11, BFAR, ARHGDIB, PITPNM3, DUSP18, C3AR1, RPS28, LRRC56, APBB1IP, HSBP1L1, UCK2, MAP2K7, NCF4, GYPC, HOXA5, GBP2, EIF3B, SNX20, TUSC1, MBP, ATAD2, LACTB, BNIP3, DRD4, MS4A7, PODXL2, GPR34, TUBB, FAM219A, PDE1B, CALCOCO2, NPC2, CLK2, CASP1, CRIP2, TGFBR2, FUCA1, DDX60L, FGFR3, DPH3, IFT38, SAMSN1, HSPB6, CLIP2, ALDH7A1, SNCB, DOCK8, MYC, ARHGEF39, NAGA, CCDC85B, RPL35A, GAL3ST4, CLTCL1, TXNL4A, NCKAP1L, TZMP1, NFX1, GIMAP1, CYFIP1, TMIGD3, EHMT2, STOML2, LILRB4, CREBL2, DPP7, SCARB1, SQOR, LCP2, GAB3, CYTH4, AP1B1, MARCHF1, LY96, EVI2B, CASS4, LAIR1, SLC7A7, PRKCH, LIMK1, MS4A6A, CMTR2, SAMHD1, TIMP4, CARD11, UBE2S, SH2D4A, HCLS1, CYBB, APOE, ISCA2
